Paper: PMC5836376 (part 1 of 2)
Source: Rummagene, which extracts columns of genes from supplementary tables. Genes are given as human symbols even where the study used another organism, and not in the table's order.

Column: supp_TIR117.000383_132937_2_supp_37777_p0vb9k.txt--Gene_names
Caption: Supplemental Data
Genes (2323): SLC39A1, RUVBL1, GUCY1B1, HMMR, ANKRD50, ZFYVE16, ODC1, ARHGAP26, AP5Z1, EPHA3, UBE2A, DHX9, AGO3, ASAH1, CD2AP, STX12, TRUB1, MZB1, LMAN1, TFDP2, HERPUD1, INPP5D, PLBD2, SEMA7A, PRPF19, RP1, CEP55, FGF13, CCR7, ARFIP1, NFKB2, E2F5, TMC6, TMEM38B, MON2, ATRIP, RIN3, GLB1, HAX1, XXYLT1, ALYREF, BRD10, MICU2, RRP12, CYTIP, PRMT2, RASA3, PFKFB4, ABRAXAS2, ZFYVE26, TXN, TBCD, HINT1, BNIP3L, ATXN10, LILRB4, PRPF8, SLAIN2, NEK4, MUL1, AHCTF1, ENC1, GINM1, LY6E, NAGA, SHOC2, POLE, TNF, CLN5, RPL15, RPL28, HS6ST1, IRF9, ADAM22, TBC1D25, TNFRSF1B, PRRC2B, SMARCAD1, LGALS8, SHROOM1, PARP14, ENOX2, HVCN1, TNFRSF8, ARID5A, GXYLT1, AXIN1, PLSCR3, STX5, SHC1, SBF1, RRAGA, SMC3, PDS5A, ETV4, TAX1BP1, MORF4L1, ADA2, ADAM23, KAT2A, SYVN1, AGL, WDR77, MTHFD1, NUP35, RPL10, TMSB4X, ANLN, PARP1, TMSB10, HADHA, TM9SF4, POLR2B, TCF3, RPSA, CAP1, SMC2, TTC5, ITGAL, CHMP5, PDK1, IGF1, NUP98, ACOX1, RPL4, SCML2, BLOC1S5, EYA3, RAD23B, TGFB1, DOCK8, ATP5F1B, ZNF16, UGDH, GATD3, GNL2, ZNF804A, LITAF, EDEM1, LAPTM5, FNDC3B, ASXL1, FOCAD, CALCOCO2, RNASET2, PLOD1, HSP90AB1, JDP2, MARCKSL1, LGALS3BP, PTRH2, HIGD2A, RAP2B, RNASEH2B, TAB3, CTSD, BLZF1, KIF22, NDUFA3, LRCH3, NPC1, SLC25A1, POLR3B, GALNT7, ZC3H10, SVIP, MIA3, TXNIP, NDUFAF4, TOR1B, TMEM131L, CR2, KBTBD4, TRRAP, KREMEN2, CCDC14, SLC25A46, HSP90B1, PDCD11, CNP, SDCBP, TAPBP, NIFK, AKAP17A, HUWE1, ATP5MC2, SARNP, TNIP2, RAVER2, C1QBP, DHX33, DDA1, NCDN, ATP1A1, CHST2, ZMYM2, GMFG, ITM2A, GNB1, GNPTG, NUSAP1, EFR3A, CTBP1, MITD1, APOL6, WDR11, IL3RA, IER5L, RPL8, HSPA5, ANKRD13A, RING1, DENND1C, AGFG1, FBXO25, DYNLL2, PBRM1, ANKZF1, NDUFAF5, NAPRT, NDRG1, CD22, TROAP, PTTG1IP, PALB2, ITM2C, PDGFA, ATP2C1, GPN1, ITGAV, PRNP, FUT8, INTS4, FANCE, TMEM248, ARF4, UGP2, SAMD1, TESC, MYL6, CPNE8, TBC1D15, UAP1, VCAM1, POLR1F, ARID3A, BORA, ERMP1, ZNF281, ARHGAP10, MMP9, NDUFS8, TAF6L, BAG4, GLIS3, NOC3L, HLA-DPA1, PAF1, QSOX1, BMPR2, CCDC18, GM2A, EIF2S3, COPB2, SRC, PYCARD, USP19, GMEB1, ELOB, CD37, RNF213, GSR, TAF6, MTR, PRKACG, POLR2C, IL6ST, SSH2, HOMEZ, BDH2, CD96, USP11, AP1S1, ALCAM, SELENOI, TRPV2, SCAND1, H4C1, TNFSF9, ZNRF1, MAN2B1, C11orf68, SLC39A6, PAX5, DNAJC21, ST13, ATP2A2, CTSS, CDS2, RPL6, HLA-DMB, LMNB1, TCHH, DCAF11, NOP14, MCPH1, RPL13, USO1, QSOX2, ELP2, CUL3, GLS, ADNP2, HEG1, ELMO1, U2SURP, EXTL2, SPATA2L, TARS1, FAM193B, EP400, AMBRA1, TUBGCP3, UGCG, ELP1, COP1, DPP4, PHB1, SAE1, STUB1, TIMP3, MYSM1, RPS15, OGG1, H1-5, TNFSF14, BRF1, LMO7, PABPC1, SARM1, SNX2, CCT3, TJAP1, RPS3A, ZNF280B, IQGAP2, TPRKB, STEAP3, WAPL, LARP4B, TYSND1, ZNF438, HCFC1, MGAT5, WDR76, SLAMF1, RPL34, GCC2, GET3, YWHAZ, HSH2D, RAD51AP1, AP3M1, SOWAHB, PRRT3, VRK1, FOXA2, PTOV1, PIK3R6, PRCC, MB21D2, RAB22A, MYH6, FAM78A, PSAP, TAP1, DNAAF5, BRD2, ENKD1, SNRPC, CCT6A, FLNA, RNF114, PCYOX1L, UBL7, NIPBL, VPS13B, M6PR, FJX1, TTC27, ANXA2, MADD, KIAA0586, CEP170, ARL17A, NCSTN, CLEC17A, TFR2, AP1M1, IVD, CDV3, SEC24D, RCCD1, MCM3AP, SMYD3, PCNA, YWHAQ, CSRNP2, KNOP1, NUP210, PUS3, PPP4C, NR1D1, CD59, BANF1, ERAL1, OSBPL8, MCM5, TIPIN, FAT2, CHSY1, KDSR, ORMDL3, KCNQ5, CFB, DDX21, ARPC4, ABCB10, ERCC5, PSMA5, ENO1, FKBP3, STX6, IQSEC1, GLA, CTNNB1, MRPL37, BLTP1, B2M, EIF2B4, CDT1, DDX10, B3GAT3, WWP2, SLC75A1, TMEM181, XIRP2, YEATS2, RAB14, GABARAP, ADIPOR1, CSTF2, NOL11, DNM1L, MYDGF, GALNT1, MCM10, ATP11C, NCAPG2, NUCLEOLIN, MAP7D1, NUCB1, ERAP1, CCHCR1, C19orf53, CCDC28B, TCIRG1, TLR6, ATM, TENM3, HSPE1, GTF3C2, MFSD11, KIF2A, GSTP1, G3BP1, PPIB, C3, APOBEC3H, TWF2, PAM, TBC1D10B, SPAG5, SQSTM1, CCDC88B, PLXNA1, MYH9, ABCB7, PPIL1, EP300, GNB2, BAZ2A, HPS6, RETREG2, PNRC1, PRMT2IP, SSX2IP, HIF1A, DELE1, SNRNP200, GMIP, SNX1, ANKLE1, HSP90AA1, POLR2H, KIAA0319L, TCF12, LAMTOR3, PLEKHA2, ISG15, NRDC, CORO1A, SRCAP, BOD1L1, CLMN, SOX9, CD27, KCTD10, PLIN3, GALNT6, CDCA8, CDC42SE2, DCAF6, SLC25A3, KNDC1, HSPA14, XPOT, ITPR2, PTP4A3, MDN1, DHRS7, NCALD, NOTCH4, MACF1, UBAP2, NEK2, PIP5K1C, GPD1L, CHIA, PTPRJ, SSBP4, CCSER2, UBE4B, ATP5PB, GATAD2B, SLCO4A1, SLC30A1, MRPS12, ITGB2, FAM111B, CHURC1, TRAF3IP3, DEGS1, NAGPA, RNF43, PFAS, IL4R, P4HA1, ITCH, DYNC2H1, MED27, TCOF1, RALGAPB, FHIP2B, GHR, ARHGDIA, TMC8, PTER, PLOD3, CLSPN, ZNF775, PLEKHB2, GRHPR, FOXRED1, AIMP2, CTDSP2, TMEM164, PIN1, CIAO1, CRLS1, TEDC1, PSMD8, FTSJ3, KIF11, RPL23A, B4GALT6, SH3RF1, PCDHGB1, MYC, FFAR2, AKAP1, AKIRIN2, SLC26A6, LIMA1, HSPA13, SRRM2, CHPF2, HSPA9, PDCD6, ARCN1, ANKHD1, HNRNPA1, EXOSC6, NFX1, PTBP1, CIAO3, BST2, FAM171A2, STMN1, RNF122, CUX2, ARF6, SH3TC1, DOCK10, FHIP2A, JAK1, MITF, VCL, FLOT1, MAPK6, UBQLN1, ZFP36L1, PSMB4, TFRC, MAN2B2, SCRIB, ICAM1, HGS, NFKBIB, GTF2A1, R3HDM2, ABHD13, PSMB3, NUCB2, RNF141, KEAP1, IFI35, TAF1, DONSON, ATP6V1E1, CTSZ, DPYSL2, MELTF, SPPL2B, UBQLN4, NMD3, HNRNPM, EPC1, ERP44, MED25, MED1, ASH1L, MLF2, RPL3, FKBPL, TMEM177, MTPN, ADAM10, ATP5F1E, RNF10, MRTFB, NPRL3, ADPGK, OSBP, E2F4, PGLYRP3, FBL, CEBPZ, MSX1, IKBIP, HLA-F, PPP1R35, ALDH18A1, PA2G4, NEDD4L, CHMP2A, ALDOA, POU2AF1, SLC38A2, KIF24, ZNF366, GTSE1, SLC12A2, PDLIM5, PDLIM2, GFI1, CALR, CARS2, SLC35B2, ACTR3, ARHGEF39, ICAM3, EEF1D, FSCN1, MAN2A2, DCTN1, RTCB, BCKDHA, SFPQ, FAM171B, NCAM2, CERK, SSRP1, SLC10A3, RACK1, DOK1, HCK, LRP10, MOV10, LRRC8C, CLSTN3, HNRNPUL1, ZNF202, SIT1, PARN, DDX54, QTRT2, CHST10, STRN3, DAZAP2, TOP2A, CDK1, NCOR2, LPCAT3, DNMBP, SH3BGRL3, CCT2, PAICS, BHLHE40, CD79A, MAPRE1, YARS1, RAB4B, TPP1, PPAT, SUPT5H, TULP3, IRF2BP2, APEX1, IFNGR1, APOBEC3B, ATP5MC3, TIE1, ENTPD6, MYO9A, DCTN4, PML, PEBP1, TRAM1L1, DBF4, FABP5, ABCB6, PPT1, ATXN2, RPS2, ESS2, APPL2, IL23A, IREB2, GNAS, GAPVD1, ZNF589, DIS3L, KIAA2013, TTYH3, PRR11, MTOR, SPG21, EFNA4, PHF8, CDK5RAP3, UBA1, ZBED1, PELI1, LRIG3, LAMA3, MTUS1, SYT16, CAST, RINL, MGAT1, RNASE6, RANBP1, YME1L1, RPLP2, GIMAP5, GLYR1, UPF1, DYNC1H1, APIP, BLTP2, PFN1, RNLS, NR2C2, SLAMF6, TREX1, MYLIP, FAR1, SMARCA2, GAS7, DCAF13, TMEM106B, LY75, AKAP9, PTPN1, B3GNT2, LDLR, NEU1, DLGAP4, PRCP, DCAF1, TRIP12, RCOR1, TUBGCP6, SCN9A, B4GALT1, OGDH, SLC67A2, RPS20, SEC14L1, STX7, BCAT1, ERO1A, ZNF638, VPS26C, PKP4, SCARB1, LRG1, BAHD1, RABGEF1, MCM3, MED12, MTNAP1, HYOU1, POLK, ZNF644, GOLIM4, ZC3H3, BUB1B, MAD2L1, PSMA4, TMED8, PIF1, CDCA2, FAM193A, WRN, HLA-DRB3, ATP6V0D1, RDX, ABCE1, CTSC, TLR10, EZR, LRRK1, SNRNP70, ATP6V1A, LAMA5, ATP8A1, RPL7A, TLN1, NDFIP2, PDIA3, NBN, ATAD1, SLC12A4, CNOT1, CCNE2, SACK1D, LRIG2, FASN, CIITA, SURF6, RNF167, ANKRD33B, ATN1, RPS16, GNPNAT1, DTL, RPL12, RAB8A, CLCN4, ARID1A, ROBO1, RREB1, HDHD5, GNL3, RFTN1, RANBP10, HEXIM2, COPS7A, GOLPH3L, EXOC6, PLD6, TERF2IP, FAM114A2, SSBP3, RAB21, AGA, FARSB, CALCOCO1, RHOA, PAQR4, SETX, LMAN2, TKT, PPP2R1A, EIF4H, COCH, POLRMT, SERPING1, TOX2, PLRG1, SRPRB, FAM107B, MS4A1, IFNAR1, UTP11, TRAPPC8, ZC3H7A, SFXN2, KLHL8, PRDM10, TMEM94, BIRC6, SCD, DDX5, ITGAM, TRMT1, FRRS1, HECTD1, KMT2E, N4BP1, MVP, SRFBP1, CDC37, TSEN34, LRRC8D, NCOA3, RPS25, RRM2, HEATR1, SAP18, HLA-DRB4, FCRL3, NDC1, PACS2, FTL, TTC17, TRIM33, MFF, KCNN4, SDF4, MAP4K1, TUBA1B, CFAP54, HACD3, PLCB2, MTHFD2L, FERMT3, HLA-E, CRYZL1, TXLNA, LRP12, RPS14, EXOSC7, PIK3R5, XYLT2, PTPRCAP, SLC12A9, SMN1, ABI3, TRIR, GATAD2A, TOM1, SRSF10, VSIR, PHF23, CD46, TANK, LTB, THG1L, RPL36, SON, DNAJB1, PEX12, MED30, NCAPD3, SH3PXD2A, DKC1, ANXA5, VPS39, CA9, TMEM192, RPL17, PWWP2A, RANBP2, SLC4A2, CD44, HERC2, CSTB, TMEM184C, LUC7L3, PSMD2, HSBP1, STAU1, STAT1, GTF2H3, POLE2, DNAH6, PPIH, PTPRA, RAB7A, SORL1, LRBA, KCNH8, NPTN, MDH2, ZNF318, NDUFA1, TMCO6, RNASEH2A, QKI, HEXB, LNPEP, RPS19, EPS15, RASAL3, C5orf15, STAM, PRAG1, KMT2C, CMIP, MED24, CSMD1, IARS1, TRIM27, FBXO38, ATAD2B, DEPDC5, JADE2, SPECC1L, TMEM184B, WWP1, MYO1G, MANBA, AP2B1, HDGF, PKM, CTH, HSD17B10, MIIP, SETD2, NRROS, ARHGAP31, PSMD14, ITGA4, CTSA, SMC5, LAMP1, ACTN4, STK10, TENM2, TGFBR3, CHID1, CAMP, TSLIG1, POP7, GPR183, ASNS, PNN, PAN2, HMGN2, MOSPD1, LHX2, RPF2, NTHL1, ALDOC, SHQ1, LIMK1, AHSA1, CCT8, DBI, ATP13A2, OSR2, DDX27, DUS2, MALT1, KPNA2, CTNNA2, GALNT2, ARHGAP35, N4BP3, SEC23B, PIBF1, KARS1, TMF1, FKBP1A, FRMPD1, NASP, PRRC2C, TLR7, ZFP91, ZC3H12A, GOSR1, PTPRS, COIL, RELA, ANKRD17, POLR3C, RIC8A, ZNF655, CADM1, LSR, DDX31, RAB2A, UXS1, SERINC3, DCD, TGM5, POGK, TES, KXD1, TSLIG3C, SMIM10, ACTR2, GTPBP4, HEXA, ADAM15, ZC3H11A, GOLPH3, CD74, GANAB, ARHGEF18, EIF3I, CLPX, ADAM8, ETV5, TCP1, ADRM1, EIF4EBP2, EIF3F, FADS1, MTREX, MESD, PCLAF, SF1, AP1G1, UBXN6, TMEM185A, LDHA, SLC35A2, ZNF385C, NDUFB5, IL27RA, TAB1, STXBP5, CHMP7, EPRS1, PLD4, BRIP1, UHMK1, XRN2, HIVEP3, RPL9, SEMA4D, NFATC1, GRAP2, VWA5B1, CD38, NCAPD2, XYLT1, RO60, NUMA1, NDRG3, PTPRC, TMEM165, BET1L, SPTBN1, PTPN6, WAC, RPL7, CAMK4, SYNJ2BP, TNFRSF10D, NAP1L1, ARSB, CDON, EIF3A, IPO8, CLSTN1, GEN1, PLPBP, SMIM14, RILPL2, PLD1, HCFC1R1, CNTROB, ALPK2, QRICH1, SUSD3, ECE1, SMC1A, HIPK1, UTP18, PDLIM1, CTC1, MYCBP2, CSDE1, PARP10, PQBP1, TMEM200A, IL32, CPA4, RRM1, UBQLN2, ASXL2, EMSY, ATP1B3, CDC42, MRTFA, APOB, TRIM34, HLA-DQA2, GLT8D1, PPP1R21, MGLL, DDX59, FBXL5, PPA1, ZWINT, MAGEA4, LRP8, NISCH, GRB2, BCHE, USP8, ABCC4, SMG7, FAT4, INTS8, CAD, RNF149, NSUN2, DNAJB11, ATP13A3, AAAS, NCOA1, CREG1, RUNX3, ELAVL1, INPP5E, MBD2, TLK2, TRIM35, NOTCH1, UBIAD1, SOX4, ACSL4, USP10, CDH17, SEC24C, PPAN, SLC39A14, VOPP1, NFATC2IP, PRRC1, COL4A5, CDC50A, NFRKB, JOSD1, IL4I1, HERC3, SZRD1, FHOD3, CDC20, GNPAT, PTPRM, ZMYND8, AHNAK2, RBM19, NCF4, CANT1, XRCC3, MLEC, AKR7A2, LRRC8A, ARHGAP17, IL10RB, SPARC, HECTD4, FAM120A, WDR90, IL16, WBP1L, OPA1, STIM2, CNTN6, HSD17B4, TLR9, SZT2, CARM1, SCIMP, HNRNPA2B1, SLC43A3, ITPR3, WIPF2, ACAA1, TRAPPC10, AKAP13, CDK4, NAGLU, SND1, GAA, TEP1, CELSR3, SMAP2, JTB, RAPGEF6, VAMP7, MTERF1, CD63, TSPAN33, PABPC4, CKAP5, CDKAL1, KDM3A, DNAJA1, NOVA1, WDFY4, POLR3E, GRN, ARHGAP45, ATP6V0A1, EIF3J, PPIL2, APEH, USP43, PDIA6, RABGAP1, MEF2B, NLRP11, MAD2L2, COPA, CXCL10, SPRED2, RHBDD2, VASP, PI4K2A, SCPEP1, DENND4B, MCM4, CAT, P4HB, EXOC3, GPI, CEP78, NFYA, RPL39, VPS51, COX7B, ZC3H15, ATG13, TTF2, IFI30, LCP1, UNC5D, PIGF, GBA1, ZBTB32, IFITM2, CORO7, SMARCE1, CEBPB, RPS5, AGPS, SIK2, GADD45B, SERF2, BAIAP2L1, KIRREL3, IQCB1, HIRA, NBEAL2, CUL7, STXBP2, FKRP, PCM1, MED14, CEP57, RPS3, RASSF1, RPL26, RAB3GAP1, PCID2, SLC38A1, SCAF1, MTAP, MEGF9, PCDHGC3, RHPN2, SLC61A1, SHKBP1, B4GALT4, LIMS1, FLNB, RANBP9, SUZ12, TBC1D5, PATZ1, RPL11, TRIO, DYNLL1, OCLN, NSD1, DGKQ, KANK2, RPP38, PRIM1, PSME1, COL1A1, RALA, ATP5ME, GGT7, ATP6V0D2, NEDD8, IDH2, NSD2, TNKS, RUSF1, BET1, PAQR8, LDHAL6A, RRAS2, ARPP19, RSPRY1, ARPC1B, HDAC5, DDR2, CAPN7, ZDHHC9, CD99L2, ATP6AP1, VCP, TOLLIP, UBTF, NPNT, PARD3, IGFBP2, MMP28, TRAF3, PRKACA, STX8, TK1, APH1A, RPL5, ANKRD11, TMEM258, CD55, BMI1, FAM149A, SLC71A1, HSPD1, CYB5R4, ANAPC7, HLA-B, KTN1, MPZL3, HOXD13, ZNF106, IQGAP1, TM9SF2, EEF2, TRAPPC12, MAN2A1, OS9, ARRDC3, ILF2, ENTPD1, AGRN, EDRF1, FBXO5, SRF, MFNG, URB1, PRKAR1A, MCRS1, CDKN2A, NEDD1, RAD21, KDM1A, TRAT1, DCTN3, RXFP2, COX10, YBX3, MEAF6, ABHD14B, CPD, ZFC3H1, MANEAL, CD79B, DSG2, MTMR4, HNRNPUL2, CCL5, ATOSA, UBE2O, ATP6AP2, WTAP, SAP130, MVK, WDR3, CCT4, SPPL2A, XPR1, INTS13, YWHAG, ACVR2A, PCK1, CD19, LRSAM1, MTBP, RNMT, BRK1, RBM23, KDM5C, CXCR4, TDP1, CANX, BLM, BOP1, EXOSC5, CCL22, ANTXR2, TNIP1, PLEKHM2, CRKL, NBR1, SLC16A1, KCNIP1, RIPOR2, LEMD3, SEC16A, CRTC2, TNRC18, GAPDH, ZNF827, TMED9, DHRSX, E4F1, PCCB, EVC, DST, TGOLN2, MKI67, LBR, TP53, WNT10A, DARS1, HNRNPH1, GLG1, NOLC1, CPSF3, RPLP1, ARPC2, ITGB3, PRKCSH, TMED3, DDOST, THADA, ASB3, UBA7, CHMP1A, SLC23A2, TBC1D4, SEMA4A, RELB, SFI1, SPRED1, PSMD7, SETDB1, INTS2, RASGRP1, HAUS2, LYN, SART1, NAP1L4, TRIM28, EEF1E1, HLA-DRB1, CEP295, PIEZO2, ZFAND5, TSSC4, PRDM4, RSBN1L, HPSE, UBN1, NCLN, CHAF1A, RAB11FIP4, FANCF, LPIN1, CTSB, POLQ, SPATS2, UBAP2L, SREBF1, PGK1, TCF20, FBXL6, WARS1, RHOV, GGA1, CLDND1, NRCAM, FBXO34, NPC2, UTY, TAF2, CENPE, CENPB, LRRK2, DYRK4, ADGRG5, LRRC57, TSEN54, HLA-DOB, WASHC4, LAMTOR4, FKBP4, CNR2, SNX17, NCOA2, ARL8B, C12orf43, CD58, ST8SIA4, RPL24, IER3, HSPA8, TRAF6, EIF4G1, SLC3A2, HLA-C, CYB5R3, IFIT3, SHCBP1, RBM14, TPR, ITGB7, HLA-A, UBE2D2, MYBPC2, SAC3D1, ADGRA3, TMEM87A, FTH1, HLA-DRA, MCM6, PPP3CA, PKLR, TRAF5, CHST11, ATP5IF1, IGF2R, RPS27A, PLEK, PDCD6IP, TCAF2, SIPA1L1, CD300A, CAND1, CDC42SE1, YWHAB, MTM1, NAA30, MUC19, COG1, LAMP3, MFN2, ATP5F1A, PRLR, ACOT8, ARFGEF2, DNAJA2, BSG, GNG5, TMEM59, PRDM2, GPR160, ALG11, UQCR10, NKAP, VTI1B, PUM2, EIF4E, ZAN, HERC1, TMEM229A, PI4KB, SHLD1, SRGN, SLC15A4, PSMB10, CIT, APC, MTMR1, GCSAM, GNAI2, LRRFIP1, FAM234A, NCF1, AURKB, DIAPH3, AARS1, DNAJC5, NONO, HLTF, SLC43A2, PSEN1, ADGRE1, MPEG1, MSN, CXCL8, HLA-DQB2, TP53BP1, SHMT2, ATP2B1, TONSL, ABL1, RIF1, NOP16, NACA, PI4K2B, BRIX1, PPIA, HEMK1, ST6GAL1, TAPT1, JMJD1C, PCBP2, ELF1, PSMC5, MYO1C, XPO1, RAN, CTDP1, FAU, S1PR4, NPM1, NECTIN1, TIMCC, DDX20, ENDOD1, SUPT4H1, FRMD8, PPP1CB, RUVBL2, ACAP1, MDH1, VPS13C, WDR36, VDAC1, ZNF555, ZBTB3, TRIM11, DALRD3, TRAF4, GOLGA4, FAS, RDH11, PSMA2, CD83, COPE, S1PR1, RPL23, ECPAS, NUP153, HEATR3, ACTB, TIMM17A, ABCB1, VPS25, ADAM17, NFKB1, PCBP1, DAG1, TMEM106C, APPL1, PPP1R12A, PRR12, KPNB1, NOL7, PRDX1, INTS1, GPAA1, EBI3, PDCD4, SRPRA, PRDX3, ELF4, ZPR1, SLAMF7, NOC2L, GCN1, VIM, RPP30, SRA1, SLC4A7, RNF19A, HEATR5B, IDI1, PPP1R18, PTPN23, STAM2, MRPL4, CIRBP, SYMPK, TNFAIP3, KIF26B, PTBP3, HSPA4, TASOR2, DYM, LMNB2, MRPL35, NPEPL1, MIF, IGSF8, STX16, ETF1, PSMB1, IL21R, DDX51, VPS37A, SLC16A6, YBX1, TM7SF3, CLTC, INPP5F, SREBF2, CHD2, NCOA4, XRCC5, EPHB1, UNC93B1, TYMS, RGS1, SLC2A5, PPDPF, MNT, KLF10, RPS28, PEAK1, TENT2, AURKAIP1, NUP62, YJU2, DOT1L, PKN1, LIG1, TARBP1, SCAMP3, VWA8, RP2, MAP4, CDC6, STOM, RRAS, TTI2, ATF7IP, SLC20A1, SASH3, PRKDC, RUFY2, TRPM7, CENPC, VDAC2, PLAA, ANXA6, TTLL1, HMX3, ZNF264, HSPA4L, PHKA2, SLC2A1, SLC38A9, SRL, ABCF2, PCSK6, CCDC88C, RPS9, FOXJ3, UQCC3, HLA-DPB1, ST6GALNAC4, SLMAP, CCT5, RMDN1, IRAG2, CARMIL2, CCDC134, TEKT1, GYG1, H1-2, SPEN, GAB3, OXSR1, TBCE, ARID1B, ABCF1, TPI1, CD70, RPS4X, SH3KBP1, SCFD1, YTHDF2, SYNE2, TNFSF4, QSER1, CCDC6, RIOK1, MX2, TTC7B, MAP3K1, ACAT1, OGT, RAB12, SLC17A9, NDC80, EMD, TBC1D1, MCOLN2, GORASP2, DUSP11, MTMR6, TPP2, TUBB8, COG4, UBE2S, TCERG1, DDX52, SURF1, IGFN1, DHODH, CTDSP1, ADA, FCER2, NUDT14, ANO6, RPL19, STX10, TMEM87B, CCDC66, BCAS3, BRAT1, ALPL, EIF4G2, ESD, MIDN, SP1, CRYZ, RPL31, GABARAPL2, NCBP1, TOR2A, PSMB8, PIK3CD, ZNF532, PROSER1, ITPRID2, LRP5, ZBTB35, PRKCD, IL2RG, GHITM, CRBN, NUP155, UNG, RLIM, USP4, HK1, TRAF1, RIC1, KANSL1, DOCK2, SCAMP2, KIF27, APLP2, POLR1B, FYN, GOLGA7, MEF2D, CD48, METAP1, ATP6V1H, CAPZB, MAN2C1, RPS18, TRIM37, LRRC26, ATXN2L, FOXJ2, EXD3, LENG1, ZFYVE21, ADGRL2, SH2D3C, RPS10, IPO13, LRP6, CDCA4, MCM7, CALM1, ZC3HAV1, TLN2, ANXA7, PLEKHA4, ATP5PO, SLC24A1, POM121C, CETN3, GNA15, COPG2, ATP9B, COG5, EIF2A, SUSD6, ATP6V0A2, OFD1, TACC3, ZFAND2B, GGH, SLC1A1, ZFR, PLXNA4, EEPD1, CHAMP1, PSMD13, PLK1, EMC8, HNRNPA0, GIMAP6, NFKBIE, PLEKHJ1, SACM1L, HLA-DQB1, TMED4, NUDC, FOXK1, ILRUN, DIP2A, PDIA4, CAPRIN1, DENND4C, TMEM143, PRAME, CCR10, DNTTIP1, GIGYF2, SF3B3, DPP7, ATRN, PLD3, LSP1, EIF2D, TNFRSF10B, HDLBP, ZBTB48, MTG1, PRH1, RPN1, CTSH, PGP, RNF13, SLC39A10, SH2B3, PFDN2, E2F8, MSC, CEP250, STXBP3, GLCCI1, SMARCA5, NIPAL2, FCMR, AUTS2, SGCE, PHF20, ESYT1, CD99, TDRKH, PFKL, YWHAH, ZNF362, APRT, SOD1, TIMP1, JUP, MREG, ASPM, ITPK1, IFT46, ITFG1, ANP32B, CFL1, NOP2, SLAIN1, MFN1, DNAAF2, MYD88, ALKBH6, EIF4G3, CNPPD1, DBP, TAGLN2, PDCD7, PIKFYVE, MELK, APOL3, YWHAE, PCNX1, GTPBP2, BTLA, USP22, ATG4D, ATP11B, ARMC6, RAB5C, MPZL1, ANKRA2, FLOT2, TXNDC11, IL17RA, LUC7L2, NME1, B4GALT5, TCEA1, MUC16, TGFBR1, THAP12, PEX11B, PLCXD1, EML6, GART, BLOC1S6, CLDN6, ANKRD26, LTA, USP20, SNX8, ATL3, IL18R1, PRKCI, F11R, LOXL3, RPS11, TTC7A, ZMYM4, HIC2, ARNT, GTF3C1, ZGPAT, AKT2, FAN1, LAT2, RAD50, CFAP47, APOL2, GNA13, CLK3, GNB5, APOBR, RPN2, RNF19B, MAN1A1, STK11IP, WRNIP1, SNX27, SPRY2, ITGAX, LMAN2L, NDE1, VPS53, PPP2R5D, CTSO, FOXO1, PSMA1, GATA3, IGF2BP3, SLC9B2, MCAM, TGIF2, MAP2K1, PHF21B, LMBRD2, SETD5, GDI2, KIDINS220, PPP1R2, POLR2A, EDC4, NCKAP5L, SLC7A1, HPS5, MDC1, STN1, IL2RB, SYNGR2, C1orf50, VPS45, TMED10, CCL3, DAPK1, CCDC126, TBL1X, DDX24, DTYMK, POLR1A, HLA-DQA1, MFSD12, MGAT3, CFAP298, GEMIN4, TNFRSF13B, AUP1, UNC119, HGH1, SLC6A2, PSMD4, SLC9A1, CELF5, ARFIP2, UBR5, NCOA6, COPS8, FMNL1, ICAM2, UBR4, ICOSLG, RAB39A, MGRN1, MLLT1, B4GALT3, UGGT1, BRCA1, INSR, USP45, RAB10, EIF2S1, PER2, TYK2, MINPP1, DUOX1, APBB2, PAWR, CD81, EDF1, LGMN, KDM5B, ARID2, TPD52, SCAF4, RNF34, SLC1A4, SLC1A5, INO80E, CCAR1, ALG8, PDS5B, RPS13, CKS2, NCOR1, PSMC3, RPL10A, RFC1, CEP97, HIPK3, RPL35, TMED5, HLA-G, WDR1, KDM5D, CARMIL1, RPL30, DDB1, DENND3, PSD4, PAXBP1, UBL4A, GPHN, NRF1, PANK2, STT3B, MAPRE2, NUP188, B3GNT7, HCFC2, LYST, UBXN4, ITPA, CLCN3, PLXNB2, RPL37A, MNAT1, PRDX6, CEP131, PCSK7, GTF2I, CHST14, CD93, TTPA, MR1, IL10RA, PI4KA, RAB9A, PLOD2, PGAP6, MSRB1, EFTUD2, FNDC4, RAB18
